Paper: PMC11881420
Source: Rummagene, which extracts columns of genes from supplementary tables. Genes are given as human symbols even where the study used another organism, and not in the table's order.

Column: 13148_2025_Article_1851.nxml-Table_4-Nearest_gene_s
Genes (6): GATAD2B, PLA2G2C, ZFAND4, PRXL2A, FLI1, RIN3

Column: 13148_2025_1851_MOESM1_ESM.docx-4-Nearest_gene_s
Genes (35): TMEM51, STARD10, PHGDH, CDC7, DNMT3B, PARP1, GATAD2B, TENM4, ZFAND4, MCM2, RIN3, EZR, SETBP1, SLC37A1, WT1, CDH2, RERE, SOX18, SMAD3, NUP210, PPIF, NAV1, KIF13A, RGS10, FLI1, ITPR3, ZNF318, PRXL2A, LMNA, NR2F6, ATP5MC2, PLA2G2C, ARHGEF3, TOP1MT, ELK3

Column: 13148_2025_1851_MOESM1_ESM.docx-6-Whole_blood_eQTL_-_DrnkWk_GWAS
Genes (60): SPNS1, FNBP4, EIF2B4, CSTF3, STAM2, GALK2, RFC1, KRTCAP3, CADM2, NTN5, CSTPP1, RASIP1, C1QTNF4, PLEKHM1, BCL7B, SUPT7L, PTPMT1, DDHD2, ARPC1B, RBM44, CAD, LRRC37A2, SH2B1, NRBP1, GINS2, APOBR, LGR4, SULT1A2, WNT3, OLIG2, NSD3, SGF29, GALNT6, ACTR10, INPP4B, IL27, MYBPC3, ACTR1B, TUFM, PPP4C, EIF3CL, ATRAID, YPEL3, CLN3, RAPSN, ACSS1, ATP2A1, FADS1, OLIG1, EIF3C, RGPD8, TTC12, RGS6, SNX17, STOX1, PPM1G, AFF4, NPIPB6, ZNF655, NUCKS1

Column: 13148_2025_1851_MOESM1_ESM.docx-6-Heart_left_ventricle_eQTL_-_QT_GWAS
Genes (15): TCEA3, LITAF, AOC1, PRKCA, ATP13A3, MXRA7, E2F6, SETD6, KDM1B, NDRG4, DEK, RNF207, LIG3, NOS1AP, C1orf226

Column: 13148_2025_1851_MOESM1_ESM.docx-6-Whole_blood_eQTL_-_QT_GWAS
Genes (29): ANAPC7, ARPC3, LTN1, NOS1AP, LIG3, VPS29, C1orf226, SETD6, BLZF1, PEMT, KCNQ1, RNF207, CNOT1, RFFL, CSTA, MAPKAP1, NCOA2, PROZ, RAD9B, MAP3K7CL, GPN3, CCT6B, KCNH2, FAM216A, KPNA1, STAT5A, KDM3B, ST6GALNAC1, NPIPB6
